Paper: PMC7194318
Source: Rummagene, which extracts columns of genes from supplementary tables. Genes are given as human symbols even where the study used another organism, and not in the table's order.

Column: crispr.2019.0064.nxml--Target
Caption: target levels using an MS3 protocol that allows a precise quantification of protein depletion. **Table 1**  Mass spectrometry protein quantification of residual targets of gRNA combinations from Fig. 3CD5ADKALDH3A2CES2CPOXECH1FABP1PDXKPGAM1DARS2
Genes (10): ADK ALDH3A2 CES2 CPOX DARS2 ECH1 FABP1 MAB21L3 PDXK PGAM1

Column: Supp_Table-S1.xlsx-Sheet1-Unnamed_2
Caption: sgRNAs, crRNAs and tracrRNA were purchased from IDT. All gRNA sequences are provided in **Supplementary Table S1**  Supplemental data
Genes (18): ADK ALDH3A2 ATAD5 BRD3 CCR7 CES2 CPOX CXCR4 ECH1 ECI2 EPHX2 FABP1 FABP5 NMRAL1 NQO2 PDE6D PDXK PGAM1
